Gene lists read by software from the paper's tables and supplementary files (Rummagene). Names were converted to human gene symbols, whatever the organism studied; row order is not kept.

Genes (105): CA3 ABCB1 AKR1D1 CYP1A1 CA9 ELANE SLC22A7 CYP1B1 UGT1A9 FUT7 SLC16A1 CA5A BDNF ALB PTGS1 ATM ABCC1 CA2 CTDSP1 MMP2 UGT1A8 MMP7 SLCO2B1 ADORA2A TYR SLC22A10 RELA CYP1A2 SCD ALPI GLP1R ADRA2C NPR1 LDLR CYP2E1 PPARG JUN CA13 PPARA UGT1A1 ALOXE3 CYP3A4 GATA3 NFKB1 HSD17B1 UGT1A3 P4HB CYP2C9 ABCG2 ERAP1 CA7 IL6 CA12 GFER CA4 NOS2 TTR UGT1A6 ACHE APOB SLC22A8 CES4A AKR1B1 HMOX1 GGCX SLC22A11 CYP19A1 FTO ADORA1 SLC22A6 NOX4 CSNK2A1 PTGS2 CASP3 CA1 UGT1A10 RAPGEF1 SHBG CA14 MITF IKBKB UGT2B15 UGT2B17 CBR1 AKR1C2 CAT SERPINE1 CA6 CCL2 UGT1A7 XDH AKR1B10 EIF2AK3 SELE DNM1L GSK3B CA5B UCP1 CES5A RXRA VEGFA ADORA3 VCAM1 MPO DECR1
Column: BMRI2021-6616908.nxml--Targets
Caption: small YCHD molecules and 105 potential targets. Information on the targets is presented in **Table 2**  YCHD molecular target informationABCB1ABCC1ABCG2ACHEADORA1ADORA2AADORA3ADRA2CAKR1B1AKR1B10AKR1C2AKR1D1ALBALOXE3ALPIAPOBATMBDNFCA1CA12CA13CA14CA2CA3CA4CA5ACA5BCA6CA7CA9CASP3CATCBR1CCL2CES4ACES5ACSNK2A1CTDSP1CYP19A1CYP1A1CYP1A2CYP1B1CYP2C9CYP2E1CYP3A4DECR1DNM1LEIF2AK3ELANEERAP1FTOFUT7GATA3GFERGGCXGLP1RGSK3BHMOX1HSD17B1IKBKBIL6JUNLDLRMITFMMP2MMP7MPONFKB1NOS2NOX4NPR1P4HBPPARAPPARGPTGS1PTGS2RAPGEF1RELARXRASCDSELESERPINE1SHBGSLC16A1SLC22A10SLC22A11SLC22A6SLC22A7SLC22A8SLCO2B1TTRTYRUCP1UGT1A1UGT1A10UGT1A3UGT1A6UGT1A7UGT1A8UGT1A9UGT2B15UGT2B17VCAM1VEGFAXDH

Paper: PMC8159653
